Paper: PMC3153603
Gene lists read by software from the paper's tables and supplementary files (Rummagene). Names were converted to human gene symbols, whatever the organism studied; row order is not kept.

Column: v1.xml-Table_1-Unnamed_0
Genes (14): CC2D1A, CUL1, DCTN5, ERBB2, HGF, NEK2, PIK3R1, PLAU, PLG, PRKACB, RAF1, SHMT2, THBS1, WEE1
